Gene lists read by software from the paper's tables and supplementary files (Rummagene). Names were converted to human gene symbols, whatever the organism studied; row order is not kept.

Genes (10): STK11, TSC1, RICTOR, AKT1, PPP2R1A, RPTOR, TSC2, AKT2, MTOR, AKT3
Column: mmc7.pdf-0-0

Genes (6): FBXW7, CREBBP, NOTCH2, NOTCH1, KDM5A, EP300
Column: mmc7.pdf-1-4

Genes (11): NRAS, BRAF, HRAS, MAP2K1, RAC1, RAF1, ARAF, MAP2K2, KRAS, MAPK1, RIT1
Column: mmc7.pdf-2-3

Genes (19): ATM, EPHA2, ABL1, RELN, TGFBR2, GATA1, AMER1, KDM5A, NOTCH1, SMARCA4, CUL3, BRCA2, MLH1, PIK3C2G, CDH9, HDAC7, PRB2, CHD4, LAMC2
Column: mmc8.xlsx-Sheet1-Supplementary_Table_S1_Cancer_associated_genes_n_244_captured_by_the_MutScape_V2_1_SureSelect_panel

Genes (19): CHD5, RHOA, BRD3, TOP1, ABL2, GATA2, NOTCH2, CDK12, DACH1, FAT1, HDAC9, MAP2K1, PRKCI, KMT2A, PIK3C3, SMARCB1, EPHA3, ATR, KDM5C
Column: mmc8.xlsx-Sheet1-Unnamed_1

Genes (18): MAP2K2, FAT2, BRD4, KDM6A, AKT1, TP53, SMO, NPM1, CDK4, EPHA4, PIK3CA, CHD7, HRAS, PTCH1, ATRX, DAXX, GATA3, RICTOR
Column: mmc8.xlsx-Sheet1-Unnamed_2

Genes (19): CHEK1, GNA11, AKT2, NRAS, KMT2C, KDR, BRD7, MAP2K4, FAT3, PTEN, PIK3CB, IDH1, CDK6, DDR2, TP63, RIT1, AURKA, EPHA5, SOCS1
Column: mmc8.xlsx-Sheet1-Unnamed_3

Genes (19): DNMT1, MAP3K1, GNA13, MTOR, KEAP1, CDK8, CHEK2, AURKB, AKT3, IDH2, NSD1, PIK3CD, TRIO, EPHA7, RPS6KA1, BUB1, SOX10, FAT4, PTK2B
Column: mmc8.xlsx-Sheet1-Unnamed_4

Genes (19): CDKN1B, AXL, CASP8, SOX2, KIT, GNAQ, PAK3, CREBBP, FBN2, IGF1R, RPTOR, TSC1, MYC, PIK3CG, DNMT3A, PTPN11, MAP3K8, APC, EPHB1
Column: mmc8.xlsx-Sheet1-Unnamed_5

Genes (18): CRKL, CBL, KLHL1, SETD2, TSC2, MYCL, GNAS, IKBKE, DNMT3B, CDKN2A, BAP1, SRC, EPHB4, AR, MAP3K9, PTPRD, FBXW7, PIK3R1
Column: mmc8.xlsx-Sheet1-Unnamed_6

Genes (19): PBRM1, CCND1, IL7R, MAPK1, CDKN2B, PIK3R2, STAT3, BARD1, ARAF, KLHL6, CTNNA1, MYCN, VHL, ADGRV1, DOT1L, SIRT1, RAC1, EGFR, FES
Column: mmc8.xlsx-Sheet1-Unnamed_7

Genes (18): NSD3, ARID1A, RAD50, CDKN2C, ITGB1, ERBB2, BIRC3, KMT2D, FGFR1, CCND2, HDAC1, NF1, PIK3R3, STAT4, SIRT2, MAPK9, CTNNA2, PDGFRA
Column: mmc8.xlsx-Sheet1-Unnamed_8

Genes (19): KRAS, ARID2, HDAC2, CEBPA, RAD51, NF2, XPO1, FGFR2, BIRC6, PDGFRB, CCND3, PIK3R6, ERBB3, ITGB3, EGFR, CTNNB1, MBD1, SMAD2, STK11
Column: mmc8.xlsx-Sheet1-Unnamed_9

Genes (18): ASH1L, FGFR3, RAF1, JAK1, STYK1, EP300, LAMA2, CCNE1, SMAD3, BLM, PPFIA2, CTNND2, MBD2, CEP350, ERBB4, PDK1, HDAC3, NFE2L2
Column: mmc8.xlsx-Sheet1-Unnamed_10

Genes (18): CTSK, FGFR4, RASSF1, MDM4, NFKBIA, JAK2, TERT, PPP2R1A, SMAD4, LAMA3, BRAF, CDH1, PIK3C2A, HDAC5, CFTR, ASXL1, ERG, EPCAM
Column: mmc8.xlsx-Sheet1-Unnamed_11

Genes (18): BRCA1, EPHA1, CDH10, TET2, HDAC6, EZH2, JAK3, LAMB3, PIK3C2B, FOXP1, MET, ASXL3, SMARCA2, CHD2, RB1, NKX2-1, CTTN, PRB1
Column: mmc8.xlsx-Sheet1-Unnamed_12

Genes (16): ERBB2, HRAS, CDKN2A, CCND2, PIK3CA, KRAS, FGFR2, FGFR4, FGFR3, CCNE1, CCND1, PIK3R1, EGFR, ERBB3, FGFR1, PIK3C2A
Column: mmc9.xlsx-Arm_별_정리-Unnamed_5

Paper: PMC12478085
